Paper: PMC7606448
Gene lists read by software from the paper's tables and supplementary files (Rummagene). Names were converted to human gene symbols, whatever the organism studied; row order is not kept.

Column: 41598_2020_Article_75708.nxml--Unnamed_0
Caption: An overview of our methods is shown in Fig. **1**  Results for breast and lung cohorts for test and OOD setsTest 5-run average (range)TCGA-BRCAMKI67FOXA1MYCmiR-29a-3pESR1CD24FOXC1ERBB2EGFRTCGA-LUADKRASCD274 (PD-L1)miR-21-5p
Genes (9): CD24, EGFR, ERBB2, ESR1, FOXA1, FOXC1, KRAS, MKI67, MYC
